Paper: PMC13634612
Gene lists read by software from the paper's tables and supplementary files (Rummagene). Names were converted to human gene symbols, whatever the organism studied; row order is not kept.

Column: v1.xml-TABLE_1-Gene; Table2.docx-0-Unnamed_0
Genes (27): AXIN2 BMPR1A SMAD4 RAD51C ATM RAD51D BRCA2 CHEK2 MSH2 STK11 POLD1 NF1 PALB2 BRCA1 BRIP1 PMS2 BARD1 POLE EPCAM TP53 APC MLH1 MSH6 PTEN GREM1 CDH1 CDKN2A
